Paper: PMC7714695
Gene lists read by software from the paper's tables and supplementary files (Rummagene). Names were converted to human gene symbols, whatever the organism studied; row order is not kept.

Column: 41594_2020_466_MOESM3_ESM.xlsx-HA-SS18SSX1_CHR_peptides-Gene_Symbol
Caption: Recent studies have indicated that SS**1**  Purification of HA-SS18-containing or HA-SS18-SSX-containing complexes in nuclear extract (NE) or chromatin-bound (CHR) fractions
Genes (661): AATF, ACIN1, ACTA2, ACTG1, ACTL6A, ACTL6B, ADAMTS19, ADAR, ADNP, ADNP2, AHCTF1, AIFM1, ANXA2, AQR, ARID1A, ARID1B, ARID2, ARL6IP4, ATAD2, ATAD2B, ATAD3A, ATF3, ATP1A1, ATP5F1A, ATP5F1B, ATRX, AURKB, BANF1, BAZ1A, BAZ1B, BAZ2A, BBX, BCAS2, BCL7A, BCL7B, BCL7C, BCLAF1, BCORL1, BICRA, BICRAL, BMS1, BOP1, BPTF, BRD2, BRD3, BRD7, BRD9, BRIX1, BRPF1, BYSL, C11orf98, C1QBP, CBX1, CBX2, CBX3, CBX4, CBX5, CBX8, CCDC137, CCDC86, CDC40, CDC5L, CDCA2, CDCA7L, CDCA8, CDK11A, CDK2AP1, CDY2A, CEBPZ, CENPB, CENPC, CENPL, CENPN, CENPV, CETN2, CFAP20, CHAF1A, CHAMP1, CHD1, CHD2, CHD3, CHD4, CHD5, CHERP, CHTOP, CIZ1, CLASRP, CLK1, COIL, CRNKL1, CTCF, CTR9, CUL4A, CUL4B, CWC15, CWC22, CYC1, DAP3, DAZAP1, DCAF13, DDB1, DDX10, DDX17, DDX18, DDX21, DDX24, DDX27, DDX31, DDX39A, DDX3Y, DDX41, DDX5, DDX51, DDX52, DDX54, DDX56, DES, DHX15, DHX30, DHX33, DHX37, DHX9, DIDO1, DIMT1, DKC1, DMAP1, DNAJB6, DNAJC11, DNMT3A, DNTTIP2, DPF1, DPF2, DPF3, DPM1, EBNA1BP2, EED, EEF1A1, EEF2, EFTUD2, EHMT1, EHMT2, EIF4A3, EIF6, EMD, ERLIN1, ESF1, ETFA, EZH2, FAU, FBL, FLOT1, FSAF1, FTSJ3, FUS, FYTTD1, GAPDH, GAR1, GATAD2A, GATAD2B, GLE1, GLYR1, GNL3, GPATCH8, GPC6, GTF3C3, GTPBP4, H1-0, H1-1, H1-10, H1-2, H2AC12, H2AX, H2AZ2, H2BC3, H2BC9, H3C15, H4C1, HACD3, HASPIN, HBB, HDAC2, HDGFL2, HEATR1, HELLS, HMG20A, HNRNPA0, HNRNPA1L2, HNRNPA2B1, HNRNPA3, HNRNPC, HNRNPCL2, HNRNPCL4, HNRNPD, HNRNPDL, HNRNPF, HNRNPH1, HNRNPH2, HNRNPH3, HNRNPK, HNRNPL, HNRNPM, HNRNPR, HNRNPU, HNRNPUL1, HNRNPUL2, HOXD13, HP1BP3, HSD17B12, HSPA1B, HSPA1L, HSPA2, HSPA5, HSPA8, HSPA9, IK, ILF2, ILF3, IMMT, IMP3, IMP4, INA, INCENP, ING5, INTS1, INTS7, INTS8, JUN, KAT6A, KAT6B, KAT7, KDM1A, KDM5A, KDM5B, KIF18B, KIF20A, KMT2A, KPNA2, KPNB1, KRI1, KRR1, LAS1L, LBR, LCOR, LEMD2, LENG8, LEO1, LMNA, LMNB1, LMNB2, LRIF1, MACROH2A1, MACROH2A2, MATR3, MAU2, MBD1, MBD2, MBD3, MCM2, MCM3AP, MCM4, MCM5, MCM7, MDC1, MDN1, MEAF6, METTL17, MFAP1, MGA, MGST3, MIS18BP1, MKI67, MPHOSPH10, MPHOSPH8, MRPL15, MRPL2, MRPL22, MRPL28, MRPL39, MRPL4, MRPL40, MRPL9, MRPS18B, MRPS22, MRPS25, MRPS26, MRPS27, MRPS31, MRPS35, MRPS7, MRPS9, MRTO4, MSH2, MSH6, MTA1, MTA2, MTF2, MTREX, MYBBP1A, MYEF2, MYH10, MYH9, MYO1B, MYO1C, MYO1D, NAT10, NCOA5, NDUFA10, NEDD8, NEFL, NEFM, NGDN, NHP2, NIFK, NIPBL, NIPSNAP2, NKRF, NKTR, NOC2L, NOC3L, NOC4L, NOL10, NOL11, NOL6, NOL9, NOLC1, NOP14, NOP16, NOP2, NOP53, NOP56, NOP58, NOP9, NPM1, NRM, NSA2, NSD1, NSD2, NUCLEOLIN, NUMA1, NUP107, NUP133, NUP160, NUP188, NUP205, NUP214, NUP42, NUP62, NUP85, NUP88, NUP93, NVL, NXF1, PAF1, PARP1, PATZ1, PAXBP1, PBRM1, PCBP1, PCID2, PDCD11, PDS5B, PELP1, PES1, PGAM5, PGK1, PHB1, PHC1, PHC2, PHC3, PHF10, PHF14, PHF2, PHIP, PHRF1, PIP, PNISR, PNN, POGZ, POLR2A, POLR2B, POM121C, PPIG, PPP1CA, PRB1, PRDM10, PRDX2, PRKDC, PRMT8, PRPF19, PRPF38A, PRPF40A, PRPF6, PRPF8, PRPH, PRR14, PSD4, PTBP1, PTCD3, PUF60, PUM3, PWP2, RACK1, RAD21, RAI1, RALY, RANBP2, RBBP4, RBBP6, RBBP7, RBM12B, RBM14, RBM15, RBM22, RBM25, RBM28, RBM39, RBM4B, RBM8A, RBMX, RCL1, REV3L, RFC1, RFC2, RFC4, RIF1, RING1, RLF, RNF2, RNPS1, RPF2, RPL10A, RPL11, RPL12, RPL13, RPL14, RPL15, RPL18, RPL23, RPL23A, RPL24, RPL27, RPL27A, RPL3, RPL31, RPL4, RPL5, RPL6, RPL7, RPL7A, RPL7L1, RPL9, RPLP0, RPN1, RPN2, RPRD2, RPS10, RPS13, RPS14, RPS16, RPS17, RPS18, RPS19, RPS19BP1, RPS2, RPS25, RPS28, RPS3, RPS3A, RPS4X, RPS4Y1, RPS5, RPS6, RPS7, RPS8, RPS9, RPSA, RRP1, RRP12, RRP15, RRP1B, RRP36, RRS1, RSF1, RSL1D1, RSL24D1, RSRC1, RUVBL1, RUVBL2, SAFB, SAFB2, SAP18, SAP30BP, SENP3, SENP7, SF1, SF3A1, SF3B1, SF3B2, SF3B3, SF3B6, SFXN1, SKIC8, SLC25A11, SLC25A13, SLC25A3, SLC25A4, SLC25A5, SLC25A6, SLU7, SLX9, SMARCA1, SMARCA2, SMARCA4, SMARCA5, SMARCB1, SMARCC1, SMARCC2, SMARCD1, SMARCD2, SMARCD3, SMARCE1, SMC1A, SMC3, SMC6, SMPD4, SNRNP200, SNRNP40, SNRNP70, SNRPB, SNRPC, SNRPD1, SNRPD2, SNRPD3, SNRPE, SNW1, SON, SPEN, SPOUT1, SRCAP, SRRM2, SRSF1, SRSF10, SRSF12, SRSF2, SRSF3, SRSF4, SRSF5, SRSF6, SRSF7, SRSF8, SRSF9, SS18, SSR4, SSRP1, SSX1, STAG1, STAG2, STOML2, SUB1, SUGP2, SUN1, SUN2, SUPT16H, SUPT5H, SUPT6H, SUZ12, SYNCRIP, SYNE2, TAF15, TARDBP, TASOR, TASOR2, TBL3, TBP, TCF20, TCOF1, TECR, TENT4B, TEX10, TFIP11, THRAP3, TIMM50, TJP1, TMEM201, TMEM209, TMEM43, TMPO, TOMM22, TOP2A, TOP2B, TOR1AIP1, TRA2A, TRA2B, TRAP1, TRIM24, TRIM28, TRIP12, TUBA1C, TUBB, TUBB2B, TUBB4B, TUFM, U2AF2, U2SURP, UBA52, UBTF, UNC13B, UQCRC2, URB1, URB2, USP11, UTP11, UTP14A, UTP14C, UTP15, UTP18, UTP20, UTP3, UTP4, UTP6, VDAC1, VDAC2, VDAC3, VIM, VIRMA, WDR12, WDR3, WDR36, WDR43, WDR46, WDR75, XAB2, XPC, XRCC5, XRCC6, XRN2, YBX1, YBX3, YLPM1, YTHDC1, ZBTB38, ZC3H11A, ZC3H18, ZCCHC10, ZDBF2, ZFR, ZFX, ZMYM3, ZMYM4, ZMYND8, ZNF280C, ZNF281, ZNF292, ZNF326, ZNF512, ZNF638, ZNF644, ZNF687, ZRANB2, ZSCAN25, ZSWIM9

Column: 41594_2020_466_MOESM3_ESM.xlsx-HA-SS18SSX1_NE_peptides-Gene_Symbol
Caption: Recent studies have indicated that SS**1**  Purification of HA-SS18-containing or HA-SS18-SSX-containing complexes in nuclear extract (NE) or chromatin-bound (CHR) fractions
Genes (656): AAAS, AARS2, AASS, ABCB10, ABCC1, ABCD3, ABCF2, ACAD10, ACAD8, ACAD9, ACADM, ACADSB, ACOT9, ACSL1, ACSL3, ACTA2, ACTG1, ACTL6A, ACTL6B, ADAR, AFG2A, AFG2B, AFG3L2, AGK, AGPAT5, AGPS, AHCTF1, AIFM1, AKAP8, ALDH18A1, ALDH1B1, ALDH1L2, ALDH2, ALDH3A2, ALG1, ALG8, APP, ARID1A, ARID1B, ARID2, ARL10, ARL13B, ARMCX3, ARVCF, ATAD1, ATAD3A, ATAD3B, ATL2, ATL3, ATP1A1, ATP2A1, ATP2A2, ATP2B1, ATP2B4, ATP2C1, ATP5F1A, ATP5F1B, ATP5F1C, ATP5MF, ATP5MG, ATP5PB, ATP5PO, AUP1, B3GAT3, BANF1, BBX, BCL7A, BCL7B, BCL7C, BDH1, BICRA, BICRAL, BPTF, BRD7, BRD9, BRPF3, BSG, C1QBP, CAND1, CBX4, CCDC47, CDC42EP1, CDC5L, CDIPT, CDK1, CDKAL1, CDS2, CDYL, CEBPZ, CEPT1, CETN2, CHCHD3, CHD1L, CHP1, CHST14, CKAP5, CLN6, CLPX, COIL, COPA, COPB1, COPG1, COPG2, COQ8A, COQ8B, COXFA4, CPD, CPS1, CPSF1, CPSF2, CPSF4, CPSF7, CPT1A, CYB5R3, CYC1, D2HGDH, DAZAP1, DDOST, DDX17, DDX21, DDX23, DDX24, DDX27, DDX28, DDX39A, DDX3X, DDX41, DDX5, DDX50, DDX51, DDX52, DECR1, DEK, DERL1, DGKE, DHCR24, DHCR7, DHRS7B, DHX15, DHX30, DHX9, DIMT1, DLAT, DLD, DNA2, DNAJA1, DNAJA2, DNAJA3, DNAJC10, DNAJC11, DNAJC19, DNM2, DOK5, DPF1, DPF2, DPF3, DPM1, DYNC1H1, EARS2, EEF1A1, EEF1G, EFTUD2, EHD4, EI24, EID2, EIF2B4, EMD, EPB41L2, EPB41L3, EPB41L5, ERAL1, ERAP1, ERCC2, ESYT2, ETFA, ETFB, EXD2, FAF2, FANCD2, FANCI, FARP1, FARP2, FASTKD1, FASTKD5, FAT1, FBL, FIGNL1, FIP1L1, FLVCR1, GADD45GIP1, GAPDH, GCAT, GCDH, GCN1, GGCX, GGT7, GK, GLT8D1, GLUD1, GLYR1, GNAS, GOLT1B, GSTK1, GTF3C2, GTPBP2, GTPBP3, GTPBP6, GUF1, H1-1, H1-10, H2AC12, H2AX, H2AZ2, H2BC3, H2BC9, H3C15, H4C1, HACD3, HACL2, HADHA, HADHB, HARS2, HAX1, HBB, HDHD5, HEATR1, HELLS, HLTF, HM13, HMGCL, HNRNPC, HNRNPD, HNRNPF, HNRNPH1, HNRNPH2, HNRNPK, HNRNPM, HNRNPR, HNRNPU, HSD17B12, HSDL1, HSDL2, HSPA1B, HSPA1L, HSPA2, HSPA5, HSPA8, HSPA9, HSPB1, HSPD1, IARS1, IARS2, ICMT, IDH2, IDH3A, IDH3B, IK, IKZF4, ILF2, ILF3, IMMT, INTS11, INTS2, INTS4, INTS5, INTS6, INTS7, INTS8, IPO5, IQGAP3, IRS4, JPH1, JUN, KCNN4, KDM4D, KIDINS220, KIF18B, KPNA2, KPNB1, KRR1, KRTCAP2, KSR2, L2HGDH, LAS1L, LBR, LEMD2, LLGL1, LMNA, LMNB1, LMNB2, LPCAT1, LPCAT4, LPGAT1, LRPPRC, MACROH2A1, MAGT1, MAIP1, MAN1B1, MAP1B, MATR3, MBOAT7, MCM3AP, MCM7, MED16, MED23, METTL13, METTL15, METTL17, MFN1, MFN2, MGAT2, MGST3, MICU1, MPDU1, MRPL37, MRPL40, MRPS26, MRPS7, MRPS9, MSH2, MSH6, MSI1, MT-CO2, MT-ND1, MTCH1, MTFP1, MTX1, MTX3, MYBBP1A, MYCBP2, MYO19, MYO1C, NAT10, NCBP1, NCLN, NCSTN, NDC1, NDUFA10, NDUFA11, NDUFA13, NDUFAF4, NDUFB4, NDUFS1, NDUFS2, NDUFS3, NDUFS7, NDUFV1, NDUFV2, NFS1, NIPSNAP1, NIPSNAP2, NLRX1, NOC2L, NOL9, NOM1, NONO, NOP2, NOP56, NOP58, NPEPPS, NR2F2, NT5DC2, NTPCR, NUBPL, NUDT21, NUMA1, NUP160, NUP188, NUP205, NUP210, NUP85, NUP93, NUP98, NXF1, OAT, OPA1, ORC1, ORC3, ORC5, OXA1L, P4HA1, PAM16, PARL, PARP1, PARP2, PATZ1, PAXBP1, PC, PCBP1, PCBP2, PCID2, PCK1, PCK2, PCNA, PDHA1, PDHB, PDK3, PDS5A, PDS5B, PELP1, PGAM5, PHB1, PHF3, PHGDH, PIGK, PIGX, PKM, PKP2, PNPLA6, POLR3A, POLRMT, POM121C, PPT1, PRKDC, PRPF19, PRPF40A, PRPF6, PRPF8, PTDSS1, PTPMT1, PUF60, PWP2, PYCR1, PYCR2, RAB1A, RAB39B, RAD50, RANBP2, RAP2B, RARS1, RARS2, RBM14, RBM15, RBM15B, RBM25, RBM39, RCE1, RDH13, RFC1, RFC2, RFC3, RFC4, RFC5, RFT1, RHBDD2, RHOT1, RHOT2, RIF1, RING1, RNPS1, RPL24, RPL27, RPN1, RPN2, RPS17, RPS4X, RPS8, RRBP1, RRP1B, RRP8, RUVBL1, RUVBL2, SAMHD1, SAMM50, SCAMP3, SCFD1, SEC22B, SEC61A1, SENP3, SERPINH1, SETD2, SF1, SF3A1, SF3B1, SF3B2, SF3B3, SFXN1, SFXN2, SFXN3, SFXN4, SGPL1, SLC16A1, SLC1A5, SLC25A1, SLC25A11, SLC25A12, SLC25A13, SLC25A19, SLC25A22, SLC25A24, SLC25A3, SLC25A32, SLC25A33, SLC25A4, SLC25A40, SLC25A5, SLC25A6, SLC30A1, SLC30A9, SLC33A1, SLC38A2, SLC39A14, SLC3A2, SLC5A6, SLC7A1, SLC7A3, SLC7A5, SLIT2, SLX9, SMARCA1, SMARCA2, SMARCA4, SMARCA5, SMARCB1, SMARCC1, SMARCC2, SMARCD1, SMARCD2, SMARCD3, SMARCE1, SMC1A, SMC2, SMC3, SMC4, SMPD4, SNRNP200, SNRPB, SNRPD2, SPNS1, SPOUT1, SPTLC1, SPTLC2, SRPRB, SRSF2, SRSF3, SS18, SSBP1, SSR1, SSR4, SSRP1, SSX1, STOML2, STT3A, STT3B, STX17, SUCLA2, SUCLG1, SUCLG2, SUN2, SUPT16H, SURF1, SURF4, SYMPK, SYPL1, TADA1, TADA2B, TADA3, TAF10, TAF1C, TAF6L, TAMM41, TARDBP, TARS2, TBL3, TCERG1, TCOF1, TCP1, TCP11L2, TECR, TEX10, TFB2M, TFIP11, THOC2, THRAP3, TIMM17B, TIMM22, TIMM23, TIMM29, TIMM44, TIMM50, TIMMDC1, TM7SF2, TM9SF1, TM9SF2, TM9SF3, TM9SF4, TMCO1, TMED10, TMED5, TMED9, TMEM126A, TMEM165, TMEM209, TMEM33, TMPO, TMT1A, TMTC3, TOMM20, TOMM22, TOP1, TOR1A, TOR1AIP1, TOR1AIP2, TOR2A, TRA2B, TRAP1, TRMT10C, TRRAP, TSPYL1, TUBA1B, TUBA1C, TUBA4A, TUBB, TUBB2B, TUBB4B, TUBG1, TUBGCP2, TUFM, U2AF2, UBA52, UBTF, UFL1, UQCRC2, UQCRFS1, USP30, UTP14A, UTP15, UTP18, UTP4, VANGL1, VANGL2, VDAC1, VDAC2, VDAC3, VIM, VMP1, VRK2, VWA8, WAPL, WDR33, WDR6, XPC, XPO1, XPO5, XRCC5, XRCC6, XXYLT1, YIF1A, YME1L1, YTHDF2, ZIC2, ZNF326, ZNF362, ZNF638, ZNF746, ZSCAN25

Column: 41594_2020_466_MOESM3_ESM.xlsx-HA-SS18WT_CHR_peptides-Gene_Symbol
Caption: Recent studies have indicated that SS**1**  Purification of HA-SS18-containing or HA-SS18-SSX-containing complexes in nuclear extract (NE) or chromatin-bound (CHR) fractions
Genes (554): AAAS, AATF, ABT1, ACIN1, ACTA2, ACTG1, ACTL6A, ACTL6B, ADAR, ADNP, ADNP2, AHCTF1, ANXA2, AQR, ARID1A, ARID1B, ARID2, ATAD2, ATAD2B, ATAD3A, ATP1A1, ATP2A1, ATP5F1A, ATP5F1B, ATP5MF, ATRX, AURKB, AZGP1, BAZ1A, BAZ1B, BAZ2A, BCAS2, BCL7A, BCL7B, BCL7C, BCLAF1, BCORL1, BICRA, BICRAL, BLMH, BMS1, BOP1, BPIFA1, BPIFB1, BPTF, BRD2, BRD3, BRD7, BRD9, BYSL, C11orf98, C1QBP, CAPS2, CAT, CBX1, CBX2, CBX3, CBX8, CCDC137, CCDC86, CDC40, CDC5L, CDCA2, CDCA8, CDK11A, CDSN, CDYL, CEBPZ, CECR2, CENPB, CENPC, CENPL, CENPN, CENPV, CFAP20, CHAF1A, CHCHD3, CHD1, CHD2, CHD3, CHD4, CHD5, CKB, CLASRP, CLK1, COIL, CPA4, CRNKL1, CTCF, CTR9, CUL4B, CUL9, CYC1, DAP3, DAZAP1, DDB1, DDX10, DDX17, DDX18, DDX21, DDX24, DDX27, DDX31, DDX39A, DDX3X, DDX3Y, DDX41, DDX5, DDX51, DDX52, DDX54, DES, DHX15, DHX30, DHX33, DHX9, DIMT1, DKC1, DMBT1, DNMT3A, DNTTIP2, DPF2, DPF3, EBNA1BP2, EED, EEF1A1, EFR3A, EFTUD2, EHMT1, EHMT2, EID2, EIF4A3, EIF6, ELAVL1, EMD, ENO1, ENO3, EPB41L5, ERMP1, ESF1, EWSR1, EZH2, FABP5, FARP1, FBL, FLNA, FTSJ3, FYTTD1, GADD45GIP1, GAPDH, GAR1, GATAD2A, GATAD2B, GBP1, GGCT, GLE1, GLYR1, GNAT1, GNAT3, GNL3, GPD2, GTPBP4, H1-0, H1-1, H1-10, H1-2, H2AC12, H2AX, H2AZ2, H2BC3, H2BC9, H4C1, HACD3, HADHA, HASPIN, HBB, HDAC2, HDGFL2, HEATR1, HELLS, HNRNPA0, HNRNPA1L2, HNRNPC, HNRNPCL2, HNRNPCL4, HNRNPD, HNRNPDL, HNRNPF, HNRNPH1, HNRNPH2, HNRNPH3, HNRNPK, HNRNPM, HNRNPR, HNRNPU, HNRNPUL1, HNRNPUL2, HOXD13, HP1BP3, HSPA1B, HSPA1L, HSPA2, HSPA5, HSPA9, HSPB1, IK, ILF2, ILF3, IMMT, IMP3, IMP4, INA, INCENP, INTS1, INTS4, INTS7, INTS8, JUN, KAT6A, KAT6B, KAT7, KIF18B, KIF23, KMT2A, KPNA2, KPNB1, KRI1, KRR1, LAS1L, LCOR, LEMD2, LENG8, LEO1, LMNA, LMNB1, LMNB2, LRIF1, LUC7L3, MACROH2A1, MACROH2A2, MATR3, MBD1, MBD2, MBD3, MCM4, MCM7, MDC1, MDN1, MEAF6, METTL17, MFAP1, MIS18BP1, MKI67, MPHOSPH10, MPHOSPH8, MRPL22, MRPL37, MRPL4, MRPL40, MRPL9, MRPS26, MRPS31, MRPS7, MRTO4, MSH2, MSH6, MTA1, MTA2, MTCH2, MTREX, MUC5B, MYBBP1A, MYEF2, MYH10, MYO1B, MYO1C, NAT10, NCBP1, NCOA5, NGDN, NIFK, NIPBL, NIPSNAP2, NKRF, NLE1, NOC2L, NOC3L, NOC4L, NOL10, NOL11, NOL8, NOLC1, NOP14, NOP16, NOP2, NOP53, NOP56, NOP58, NOP9, NRM, NSD1, NSD2, NUCLEOLIN, NUMA1, NUP107, NUP133, NUP160, NUP188, NUP205, NUP210, NUP214, NUP85, NUP93, NUP98, NVL, ORC1, PAF1, PARP1, PATZ1, PAXBP1, PBRM1, PC, PCBP1, PDCD11, PDS5B, PELP1, PGAM5, PHC1, PHF14, PHF2, PHIP, PKM, PLEC, PNN, POGZ, POLR2A, POM121C, PPAN, PRDX1, PRDX2, PRKDC, PRPF19, PRPF40A, PRPF6, PRPF8, PRPH, PRR14, PTBP1, PTCD3, PUM3, PWP1, PWP2, RACK1, RAD21, RAI1, RALY, RANBP2, RBBP4, RBFOX2, RBM12B, RBM14, RBM15, RBM22, RBM25, RBM28, RBM34, RBM39, RBMX, RCL1, REXO4, RING1, RLF, RNPS1, RPF2, RPL10A, RPL11, RPL12, RPL13, RPL14, RPL15, RPL18, RPL23, RPL23A, RPL24, RPL27, RPL29, RPL3, RPL4, RPL6, RPL7, RPL7A, RPL7L1, RPL9, RPN1, RPS10, RPS13, RPS14, RPS16, RPS17, RPS18, RPS19BP1, RPS2, RPS24, RPS25, RPS3, RPS4X, RPS6, RPS8, RPS9, RPSA, RRP1, RRP12, RRP15, RRP36, RRP8, RRS1, RSF1, RSL1D1, RSL24D1, SAG, SCAF11, SENP3, SENP7, SF3A1, SF3B1, SF3B2, SF3B3, SFXN1, SLC25A13, SLC25A3, SLC25A5, SLC25A6, SLX9, SMARCA1, SMARCA2, SMARCA4, SMARCA5, SMARCB1, SMARCC1, SMARCC2, SMARCD1, SMARCD2, SMARCD3, SMARCE1, SMC1A, SMC3, SNRNP200, SNRPB, SNRPC, SNRPE, SON, SPEN, SPOUT1, SRCAP, SRRM2, SRSF1, SRSF10, SRSF12, SRSF2, SRSF3, SRSF5, SRSF6, SRSF7, SRSF8, SRSF9, SS18, SSR3, SSR4, SSRP1, STAG1, STAG2, STAU1, STOML2, SUN1, SUPT16H, SUPT5H, SUPT6H, SYNCRIP, SYNE2, TARDBP, TASOR, TASOR2, TBL3, TBP, TCF20, TEX10, THRAP3, TIMM50, TMEM209, TMPO, TOMM20, TOMM22, TOP2A, TOP2B, TOR1AIP1, TRA2A, TRA2B, TRAP1, TRIM28, TRIP12, TUBA1C, TUBB, TUBB4B, TUFM, TXN, U2AF2, U2SURP, UBA1, UBA52, UBTF, UQCRC2, URB1, UTP11, UTP14A, UTP14C, UTP15, UTP18, UTP20, UTP3, UTP4, UTP6, VDAC1, VDAC2, VDAC3, VIM, VIRMA, WDR12, WDR36, WDR43, WDR46, WDR75, XAB2, XPC, XRN2, YBX1, YBX3, YLPM1, YTHDC1, YWHAE, ZC3H11A, ZC3H18, ZFR, ZFX, ZMYM3, ZMYM4, ZNF142, ZNF292, ZNF326, ZNF512, ZNF579, ZNF638, ZNF644, ZNF687, ZSCAN25

Column: 41594_2020_466_MOESM3_ESM.xlsx-HA-SS18WT_NE_peptides-Gene_Symbol
Caption: Recent studies have indicated that SS**1**  Purification of HA-SS18-containing or HA-SS18-SSX-containing complexes in nuclear extract (NE) or chromatin-bound (CHR) fractions
Genes (583): AAAS, AARS2, AASS, ABCB10, ABCB7, ABCC1, ABCD3, ACAD10, ACAD9, ACADM, ACADSB, ACOT9, ACSL3, ACTA2, ACTG1, ACTL6A, ACTL6B, ADAMTS19, ADAR, ADCK1, ADCY6, AFG2A, AFG3L2, AGK, AGPAT5, AHCTF1, AIFM1, ALDH1B1, ALDH1L2, ALDH3A2, ALG1, AQR, ARID1A, ARID1B, ARID2, ARMCX3, ATAD3A, ATAD3B, ATL2, ATL3, ATP1A1, ATP2A1, ATP2A2, ATP2B4, ATP5F1A, ATP5F1B, ATP5F1C, ATP5MF, ATP5MG, ATP5PB, ATP5PO, AUP1, BBX, BCL7A, BCL7B, BCL7C, BDH1, BICRA, BICRAL, BRD7, BRD9, BSG, BTAF1, C1QBP, CAND1, CBX4, CCDC157, CCDC47, CCT3, CDC42EP1, CDIPT, CDK1, CDS2, CEBPZ, CENPV, CHCHD3, CHP1, CKAP5, CLPX, COIL, COPA, COPB1, COPE, COPG1, COQ8A, COQ8B, COXFA4, CPSF1, CPSF2, CPSF7, CPT1A, CTCF, CTPS1, D2HGDH, DARS2, DAZAP1, DDOST, DDX17, DDX18, DDX21, DDX23, DDX24, DDX28, DDX31, DDX3Y, DDX41, DDX5, DDX51, DDX52, DDX54, DEPDC1B, DERL1, DGKE, DHCR24, DHCR7, DHRS13, DHRS7B, DHX15, DHX30, DHX37, DHX9, DIMT1, DIPK2A, DLD, DNAJA1, DNAJA2, DNAJA3, DNAJB12, DNAJC10, DNAJC11, DNAJC16, DNAJC25, DNM2, DPF1, DPF2, DPF3, DPM1, DYM, DYNC1H1, EARS2, EEF1A1, EEF1G, EFTUD2, EIF2B4, EMD, EPB41L3, EPB41L5, ERAL1, ERCC2, ERGIC2, ERMP1, ESYT2, ETFA, ETFB, EWSR1, EXD2, EXOC4, FAF2, FANCD2, FANCI, FARP1, FASTKD1, FASTKD5, FBL, FIP1L1, FIS1, FKBP8, FOXRED1, FUS, GADD45GIP1, GCAT, GCDH, GCN1, GGCX, GK, GLT8D1, GLUD1, GLYR1, GNL3, GPHRB, GRWD1, GSTK1, GTPBP10, GTPBP2, GTPBP6, GUF1, H1-10, H2AC12, H2BC3, H4C1, HACD3, HACL2, HADHA, HADHB, HARS1, HARS2, HAX1, HBB, HEATR1, HELLS, HM13, HNRNPC, HNRNPD, HNRNPF, HNRNPH1, HNRNPH2, HNRNPM, HNRNPR, HNRNPU, HS2ST1, HSD17B12, HSDL2, HSPA1B, HSPA1L, HSPA2, HSPA5, HSPA8, HSPA9, HSPD1, IARS1, IARS2, ICMT, IDH2, IDH3A, IDH3B, IDH3G, IK, IKZF4, ILF2, IMMT, INTS1, INTS11, INTS2, INTS4, INTS6, INTS7, INTS8, IRS4, JPH1, JUN, KCNMA1, KHSRP, KPNA2, KPNB1, KRR1, KRTCAP2, KSR2, L2HGDH, LBR, LMNB1, LPCAT1, LPGAT1, LRPPRC, LZIC, MAGT1, MAIP1, MAN1B1, MAP1S, MATR3, MCM3AP, MCM7, MCU, MDN1, MED23, METTL13, METTL15, METTL17, MFN1, MGAT2, MIGA1, MKI67, MMAA, MOCS1, MPDU1, MPV17, MRPL22, MRPL40, MRPL9, MRPS9, MSH2, MSH6, MSI1, MTCH1, MTFP1, MTPAP, MTREX, MTX1, MTX2, MTX3, MYBBP1A, MYH10, MYH14, MYH9, MYL12A, MYL6, MYO19, MYO1B, MYO1C, MYO1D, MYO6, NAT10, NCAPD3, NCBP1, NCLN, NCSTN, NDUFA10, NDUFA13, NDUFA9, NDUFAF4, NDUFS1, NDUFS2, NDUFS3, NDUFS7, NDUFS8, NDUFV1, NDUFV2, NEFH, NIPSNAP1, NIPSNAP2, NLRX1, NOC2L, NOC4L, NOL9, NOLC1, NOM1, NOP56, NOP58, NOP9, NPEPPS, NR2F2, NSF, NT5DC2, NTPCR, NUBPL, NUDT21, NUMA1, NUP107, NUP160, NUP188, NUP205, NUP214, NUP62, NUP85, NUP93, NXF1, OAT, OPA1, ORC3, ORC5, P4HA1, PAM16, PARL, PARP1, PARS2, PAXBP1, PBRM1, PCBP2, PCID2, PCK1, PCK2, PCNA, PDHA1, PDHB, PDK3, PDS5A, PDS5B, PELP1, PFKL, PGAM5, PHB1, PHB2, PHF10, PHF3, PHGDH, PI4KA, PIGK, PIGU, PMPCB, PNPLA6, POLRMT, POM121C, PPP1CA, PRKDC, PRPF19, PRPF40A, PRPF6, PRPF8, PRPH, PTDSS1, PTPMT1, PYCR1, PYCR2, QPCTL, QTRT2, RAB10, RANBP2, RAP2B, RARS2, RBFA, RBM14, RBM15, RBM15B, RBM25, RBM39, RDH13, REV3L, RFC1, RFC2, RFC3, RFC4, RFC5, RFT1, RHBDD2, RHOT1, RHOT2, RIF1, RPL24, RPN1, RPN2, RPS10, RPS2, RPS25, RPS3A, RPS4X, RRP1B, RRP8, RSL1D1, SAMM50, SCAMP3, SDHA, SEC61A1, SERAC1, SERPINH1, SF1, SF3B1, SF3B2, SF3B3, SFXN1, SFXN2, SFXN3, SFXN4, SGPL1, SLC16A1, SLC1A4, SLC1A5, SLC25A1, SLC25A10, SLC25A11, SLC25A12, SLC25A13, SLC25A19, SLC25A22, SLC25A24, SLC25A3, SLC25A4, SLC25A40, SLC25A5, SLC25A6, SLC2A1, SLC30A9, SLC33A1, SLC38A2, SLC3A2, SLC7A1, SLC7A3, SLC7A5, SLIT2, SMARCA2, SMARCA4, SMARCA5, SMARCB1, SMARCC1, SMARCC2, SMARCD1, SMARCD2, SMARCD3, SMARCE1, SMC1A, SMPD4, SNRNP200, SNRPD1, SOX21, SPG7, SPNS1, SPOUT1, SPTLC1, SPTLC2, SRPRB, SRSF10, SRSF2, SS18, SSR1, SSR3, SSR4, SSRP1, STOML2, STT3A, STT3B, SUCLA2, SUCLG1, SUCLG2, SUN2, SYMPK, SYPL1, TADA1, TADA2B, TADA3, TAF15, TAF5L, TAF6L, TAMM41, TARS2, TBL3, TCERG1, TCP1, TCP11L2, TECR, TEX10, TFB2M, TFIP11, TIMM17B, TIMM22, TIMM23, TIMM44, TIMM50, TM9SF2, TM9SF3, TM9SF4, TMCO1, TMED10, TMED5, TMEM126A, TMEM126B, TMEM147, TMEM165, TMEM209, TMEM33, TMEM43, TMPO, TOMM20, TOMM22, TOMM7, TOR1AIP1, TOR2A, TRA2B, TRAP1, TRMT10C, TRMT2A, TUBA1C, TUBB, TUBB2B, TUBB4B, TUBG1, TUBGCP2, TUFM, U2AF2, UBA52, UFL1, UQCRC2, UQCRFS1, URB2, UTP15, UTP18, UTP4, VANGL1, VDAC1, VDAC2, VIM, VMP1, VRK2, VWA8, WDR33, WDR6, XPO1, XRN2, YIF1A, YME1L1, ZFP91, ZNF281, ZNF362, ZNF638, ZNF746, ZSCAN25

Column: 41594_2020_466_MOESM5_ESM.xlsx-BAF_complex_components-Gene
Caption: into BAF complexes, the SMARCB1 (BAF47) subunit of BAF complexes, part of the core module2**3**  Proteomic IP-mass spectrometry for BRG1 IPs in human fibroblasts and Aska-SS cells
Genes (18): ACTB, ACTL6A, ARID1A, ARID1B, BCL7A, BICRA, BICRAL, BRD9, DPF2, SMARCA4, SMARCB1, SMARCC1, SMARCC2, SMARCD1, SMARCD2, SMARCD3, SMARCE1, SS18

Column: 41594_2020_466_MOESM5_ESM.xlsx-All_Spectral_Counts-Gene
Caption: into BAF complexes, the SMARCB1 (BAF47) subunit of BAF complexes, part of the core module2**3**  Proteomic IP-mass spectrometry for BRG1 IPs in human fibroblasts and Aska-SS cells
Genes (221): A2ML1, ACTA2, ACTB, ACTL6A, ACTN1, ACTN4, AHNAK, AIFM1, ALYREF, ANPEP, ARGLU1, ARID1A, ARID1B, ARID2, ATP5F1A, ATP5F1B, BCL7A, BCL7C, BCLAF1, BICRA, BICRAL, BRD7, BRD9, C1orf35, CALD1, CALU, CAPRIN1, CCDC80, CCN1, CDSN, CKAP4, CLTC, CNN1, CNN3, COL12A1, COL1A1, COL1A2, COL3A1, COL8A1, COPB1, COPG1, CRNKL1, DDB1, DDX1, DDX17, DDX3X, DDX41, DDX5, DHX15, DHX9, DNAJC10, DPF2, DYNC1H1, EBNA1BP2, EEF1G, EGFR, EMD, EPRS1, EWSR1, FAM120A, FAR1, FARP1, FBL, FLNA, FLNC, FN1, FTSJ3, FUS, GNAI2, GNL3, GRN, H4C1, HADHB, HNRNPA0, HNRNPA1, HNRNPA2B1, HNRNPA3, HNRNPAB, HNRNPD, HNRNPDL, HNRNPF, HNRNPH1, HNRNPH2, HNRNPH3, HNRNPK, HNRNPL, HNRNPU, HNRNPUL1, HNRNPUL2, HSP90AA1, HSP90AB1, HSPA1A, HSPA5, HSPA8, HSPA9, IGLL5, ILF2, ILF3, INTS2, INTS7, IRF2BPL, KANK2, KHDRBS1, KPNA1, KPNA2, LGALS1, LMNA, LMO7, MAP1B, MAP4, MCM7, MSH6, MYH9, NCLN, NKRF, NOL4L, NSA2, NT5E, P3H1, P4HA1, P4HA2, P4HB, PABPC4, PALLD, PARP1, PARVA, PBRM1, PDLIM7, PGAM5, PHF10, PLEC, PRKDC, PRP4K, PUF60, RALB, RAN, RARS1, RBM14, RBM39, RBM6, RBMS3, RBMX, RPL10, RPL11, RPL13, RPL13A, RPL17, RPL24, RPL27, RPL27A, RPL35, RPL7, RPL7A, RPLP0, RPN1, RPN2, RPS11, RPS14, RPS15A, RPS16, RPS18, RPS2, RPS27, RPS3, RPS6, RPS8, RPS9, RRBP1, RTCB, RTRAF, RUVBL1, RUVBL2, SAFB, SERPINH1, SETX, SGCD, SLC25A5, SLC25A6, SMARCA4, SMARCA5, SMARCB1, SMARCC1, SMARCC2, SMARCD1, SMARCD2, SMARCD3, SMARCE1, SOX21, SPTAN1, SPTBN1, SRRM2, SRSF10, SRSF9, SS18, SS18L1, SSBP1, SSR4, SYNCRIP, TAF15, TGM2, THBS1, THRAP3, TNRC6B, TRA2B, TRIM28, TSLIG3A, TUBA1B, TUBB, TUBB3, TUBB4B, TXN, UBAP2L, UBC, UQCRC2, URB2, VIM, XRN2, YLPM1, ZC3H11A, ZCCHC8, ZNF326

Column: 41594_2020_466_MOESM5_ESM.xlsx-Aska-SS_-_shSSX-Unnamed_0
Caption: into BAF complexes, the SMARCB1 (BAF47) subunit of BAF complexes, part of the core module2**3**  Proteomic IP-mass spectrometry for BRG1 IPs in human fibroblasts and Aska-SS cells
Genes (10): ACTL6A, ARID1B, BCL7B, BCL7C, SMARCA4, SMARCB1, SMARCC1, SMARCD1, SMARCE1, SS18
